Source: Rummagene, which extracts columns of genes from supplementary tables. Genes are given as human symbols even where the study used another organism, and not in the table's order.

Genes (53): PIK3C3, GDI2, ITGAV, GAK, MTMR1, ACTN1, NCOA2, DNAJC8, CD5, PTPRF, FYN, IGFBP3, COL4A1, SMU1, AXIN1, ITGB5, CTSL, CTNNB1, PTPRD, MAP2, CTR9, F2R, NRG1, PDGFRB, FN1, MAGI2, DOCK1, VAV2, CDH1, OBSL1, PHC1, ITGB1, SYK, PDE4D, SPARC, FOXO1, WFS1, COL4A2, RAP1A, APOL1, MAPK8IP2, KIAA0232, GRIN2A, EPOR, PRKACB, CD44, CTNNA2, AKAP6, SLC7A1, REG3A, RYR2, RASA1, EPHA2
Column: pone.0189886.s013.xlsx-ST3-Unnamed_1
Caption: (n = 118), involving the genes CTR9, RYR2, PRKACB, DOCK1, APOL1, ITGB5 and MAP2 (**S3 Table**)  An overview of the eQTL and islet regulatory element overlap lookup for the GLP-1 response consensus network SNPs.(XLSX)  Click here for additional data file

Genes (359): RETN, NPTX1, INHBB, SP100, TLR4, PTEN, ACVR1, NPPB, CREB1, SP3, AGXT, PTPRE, EHD4, NOX4, ZNF197, UCP1, ELOVL5, SLC13A1, TAC4, PTPRJ, NOS3, CR1L, PER1, WNT3A, CITED4, MMP12, IRF7, MT-ND2, AHRR, BDKRB1, EIF2AK3, SLC3A2, TERT, L3MBTL1, REN, FOXO3, CD81, IFNB1, HIF1A, HMGA1, ERBB4, SAV1, IL3, SPTLC2, ITGA1, IKBKB, STK11, BRD2, BMP2, ARNT, HNRNPK, TAF4, COL4A3, CCN1, ACKR1, ELAVL3, PLEKHA1, FOSL2, NFIX, BDKRB2, NFKBIA, ITGB1, RETNLB, DDR1, SPARC, FMOD, EGFR, IGF2BP1, BTBD7, SOX7, KCNE3, ID1, ACOX1, DERL1, LGR5, IRF3, SLC19A1, DYSF, MAPK9, MAP4, KLF2, DCN, RANBP9, FSCN1, ITGB6, AKT1, ETS1, PRDM5, EAF2, XDH, TJP1, IL1RN, ESR1, IGF2, PTGIS, CITED2, CEBPA, TFEC, PAX3, BCL2, STAT3, AQP1, HSD11B1, IL6, CD40LG, GATA4, NFE2L2, APCS, HAND2, PDGFB, KLF5, PHF21A, MKNK1, POR, RORA, FOS, ALDH1A2, KLHL3, KCNQ2, TRIP11, PAIP2, TIMP4, RARA, SIM2, MACROH2A1, FOXH1, TP53, BGN, SLC25A13, KLF16, RHO, ERBB2, KRAS, TGFBR1, ELF1, ZNF91, MPO, AGT, MAPKAP1, RET, MYC, NKX2-3, FGF1, IBSP, ADRA2A, IL1A, RLN2, KNG1, IFNA2, IFI16, FZD9, FECH, FREM2, EIF4G1, CD44, F10, RUNX2, PRSS2, EGF, ALDH2, PTK2, RORC, TRIM24, VGLL3, EZR, ALKBH5, LAMA4, CX3CL1, ABCB4, ZNF350, CCL20, MEF2C, F3, TGFB2, RPS6KB1, EFEMP2, NEUROD2, HP, CKAP4, TIMP1, KLF4, SPDEF, PI4K2A, HNF4A, GLIS2, DNM2, IL13, ABCB6, BSG, IL21, PADI4, IL4, HTT, SOX2, MYD88, MUC1, BDNF, ADORA2B, KDM5B, BIRC5, IL12A, DSP, SEMA7A, EDN1, CD40, NFYC, CHCHD4, MEF2D, RPTOR, RALBP1, CADPS, STK4, LIPE, RLIM, CYP51A1, STK3, LCN2, AKR1C3, MAP2K1, AVP, SPAST, FAS, PLA2G5, ADCYAP1, ADRA1A, MST1, PPIF, TCF20, ADIPOQ, ANGPT2, AGTR1, IL10RA, DPP4, TGFB1, IL1B, S100A14, AMOT, PIN1, YBX1, INHA, IRS1, EPAS1, SCAP, SMAD7, EDNRA, SCGB3A2, APP, HOXA10, HMGB1, MAP3K1, SENP1, DSG2, DAG1, LAMB2, HNF1B, FOXA2, SBDS, CXCL12, APOE, NOLC1, FOXO4, NCAM1, TP63, NELFB, SPOCK1, MAPKAPK2, NOTCH1, EGLN1, MTOR, EIF2A, NAMPT, NREP, ESR2, AHR, ACKR3, IL5, AR, NUPR1, GPD1, TXN, TNFRSF1A, CAMP, PGK1, NCOA4, WT1, CIP2A, PLEKHA2, SMAD4, MET, ZNF202, IGF1, STAT6, FGF2, OCLN, SMARCB1, SOD2, NGF, FOXO1, FGFR2, COX6A2, FKRP, CCN2, PHGDH, TBX5, SFTPD, SEMA3F, RAC1, MYOD1, INHBA, TGFBR2, NOS2, LGALS3BP, SMAD3, CTNNB1, NME1, MMP1, HRAS, PAX1, LEPR, SCX, TNF, NOG, NR4A3, LEFTY2, ERN1, IGFBP2, MMP7, ATN1, LAMC2, CEBPB, SMARCA4, SIAH2, TMBIM1, NNMT, NAPB, PPARGC1A, ABL2, LEP, CSF2, CDKN2A, SLC30A9, MMP9, CHUK, CCNK, CGA, FMR1, HNF1A, FBN1, SEPTIN9, SRC, GRB2, DPAGT1, GFRA1, ZNF140, SOX4, ADAM17, VHL, TGFB3, ZSCAN10
Column: pone.0189886.s018.xlsx-ST8-Upstream_Regulator
Caption: tissues. We identified upstream regulators (see Methods) for the differentially expressed genes (Fig 2D, **S8 Table**)  Upstream regulators identified in the transcriptome experiment of differentially expressed genes in liraglutide treated ob/ob mice versus baseline controls.The overlap P-value calls likely upstream regulators based on significant overlap between dataset genes and known targets regulated by a transcriptional regulator. The z-score algorithm is designed to produce either a prediction of activation or inhibition (or no prediction). The analysis examines the known targets of each upstream regulator in the dataset, compares the targets’ actual direction of change to expectations derived from the literature, then issues a prediction for each upstream regulator. The direction of change is the gene expression in the experimental samples relative to a control. If the direction of change is consistent with the literature across most targets, IPA predicts that the upstream regulator is more active in the experimental sample than in the control. Mostly inconsistent with the literature (anti-correlated with the literature), IPA predicts that the upstream regulator is less active in the experimental sample than in the control. If there is a random pattern relative to the literature, IPA does not make an activation or inhibition prediction for the upstream regulator. However, in these case, there may still be a significant overlap (Fisher’s Exact P-value), just no clear pattern to predict a direction of activation. Genes highlighted in yellow were also present in the human beta-cell GLP-1 response consensus network.(XLSX)  Click here for additional data file

Genes (49): CTSL, CD44, DOCK1, GAK, AXIN1, IGFBP3, RAP1A, EPHA2, KIAA0232, CTNNB1, FYN, NCOA2, MAPK8IP2, RYR2, PRKACB, PTPRF, EPOR, PIK3C3, VAV2, CDH1, CD5, SYK, ITGB1, AKAP6, MAP2, APOL1, WFS1, MAGI2, PTPRD, GRIN2A, GDI2, MTMR1, SMU1, OBSL1, F2R, CTR9, RASA1, FN1, FOXO1, NRG1, ITGAV, PDGFRB, PHC1, ITGB5, PDE4D, ACTN1, SPARC, SLC7A1, DNAJC8
Column: pone.0189886.s012.xlsx-ST2-Unnamed_0
Caption: consensus network contained 53 genes, whose significance was driven by 51 SNPs (Fig 2A, **S2 Table**)  An overview of the genes in the GLP-1 response consensus network.The SNP with the minimum discovery GWAS P-value mapping to each gene is shown together with the discovery GWAS, validation and meta-analysis statistics.(XLSX)  Click here for additional data file

Genes (18): MNX1, PDX1, FOXA2, NKX2-2, MAFA, NEUROD1, SREBF1, NEUROG3, PAX4, HES1, NKX6-1, HNF4A, MAFB, FOXO1, PTF1A, HNF1A, PAX6, ONECUT1
Column: pone.0189886.s019.xlsx-ST9-Islet_pancreas_transcription_factors
Caption: specific network. Special care was taken not to remove beta-cell or pancreatic transcription factors (**S9 Table**)  Islet and pancreatic transcription factors that were specifically included in the beta-cell PPI network.(XLSX)  Click here for additional data file

Paper: PMC5749727
